Paper: PMC10788224
Gene lists read by software from the paper's tables and supplementary files (Rummagene). Names were converted to human gene symbols, whatever the organism studied; row order is not kept.

Column: mmc1.pdf-0-TIE1
Genes (8): FLT4 TXK TNK1 TYK2 NTRK2 DDR2 KDR TEK

Column: mmc1.pdf-1-Unnamed_0
Genes (38): PTK2 FER LYN LCK EGFR EPHB3 EPHA6 FYN LTK BMX EPHB2 BTK MUSK TNK2 EPHB4 EPHA1 ERBB4 BLK AXL FGR CSK EPHB6 JAK3 HCK FGFR1 FRK ERBB2 JAK2 EPHB1 ALK MATK EPHA2 EPHA7 ABL1 ERBB3 EPHA5 FGFR2 EPHA8

Column: mmc1.pdf-2-ROS
Genes (10): TIE1 TXK SYK ZAP70 RYK TEK SRMS NTRK2 TNK1 TYK2
